Source: Rummagene, which extracts columns of genes from supplementary tables. Genes are given as human symbols even where the study used another organism, and not in the table's order.

Genes (963): NONO, NELL1, FBP2, DCD, PAX3, POLR1D, EML2, MTARC1, TRPS1, ABCG5, GABRA1, KCNS3, ZFP36L2, PDGFRA, ST8SIA5, ZSCAN4, NDUFS1, SLC2A1, DNAJC4, EFL1, UGT2A3, OR1F1, SRD5A1, CLCN5, ERP29, HBZ, TMX3, TAF8, GABRP, CYP2B6, FABP4, CLEC3B, NUDT11, ACTN2, RNFT2, NEFM, ALKBH1, CLP1, EMC9, AHSG, GP1BA, SNX4, RASSF7, IARS2, EPHA7, ICAM3, BCL2A1, DPYD, PPARD, MIF4GD, ABCC6, CENPF, PER1, IGFBP5, NPBWR2, FAH, IARS1, GIMAP5, RARA, HSD17B10, ABCC2, UBE2Z, DLG4, GSTP1, GABRD, CHMP3, FAM216A, SLC17A1, MYL11, GABRA6, ACADVL, ATF6, TMEM176B, OTUD7A, DAPK3, CDC45, SLC4A1AP, FMO5, SLC10A2, CSRNP3, TNFSF8, CSF1R, ABCC8, ZMYM1, COQ8A, SPATA20, CCR7, NUMB, NTS, CDK5, SLC15A2, ST18, RECQL4, LDHA, PITX1, RNF186, TNFAIP3, DRD5, TREML2, TSPAN31, E2F2, LIFR, RB1CC1, GGH, CRLF1, RXYLT1, EIF4G2, SDHA, CP, ZKSCAN7, G6PD, TGFBI, MS4A4A, APOF, FBXL12, NME1, TNFRSF9, ABCC1, RAB38, IGFBP2, WRN, COX15, AMT, TFRC, RXFP3, HDAC1, CRELD1, PUDP, KIT, IL36G, TOE1, OR5V1, LZTFL1, PLAU, STMN4, ZKSCAN8, KIF3C, YJU2, TYMS, ACTR5, EPN3, ALOX12B, ABCB1, ADGRG2, CCNA2, IL18R1, TMSB4Y, TNNC2, CSK, NDUFAB1, ERBB4, CHGA, ACADS, POLE2, TIAM1, MPP4, GUCA2B, RHAG, LUM, DPPA4, SSUH2, MAP3K8, KLF10, TAGLN3, ANTKMT, H3-4, TGOLN2, AOX1, CACNG1, SLC22A4, CHCHD2, HOXD13, SLC5A2, OMG, MAGEB3, CD3D, CD300LG, NDUFV3, HOXA7, PRKRIP1, TAAR2, PPFIA2, DFFA, MLEC, CHAC1, RAPGEFL1, CYP1B1, CCS, NVL, ALDH4A1, ANXA1, CFLAR, SEZ6L, SGCE, GNAI3, APH1A, GLI3, DGKG, HRG, CLCC1, NGFR, BECN1, CAP1, IGF2, CDK9, VAMP3, NRL, RAB32, GZMA, CDKN1A, BRPF1, TK1, ABCD1, GZMM, POLR1B, TGFBR2, SEMA3A, COASY, GALNT6, NXNL2, PWP1, ACO1, SNUPN, EPN1, SLC22A7, ZNF557, MCM3AP, SOHLH2, ATG3, POLR2A, DCXR, NR0B2, SPOCK3, S100P, ADCYAP1, REXO5, TRIM36, TPST2, TJP2, ZSCAN32, SLC9A5, WDR19, DUSP21, TNFSF14, PAAF1, NAP1L3, STK26, NTSR2, ACTL6B, TBR1, FGF2, UEVLD, TMT1A, SCGB2A2, PBK, PEX13, ROM1, CRYGB, SLC25A23, ACADM, NPM3, S100A8, LDLR, BORCS6, SYNGR1, MCM3, XK, FASTKD1, XAB2, SERPINB7, TNP1, HEATR6, TRIM17, MDM2, SERPINI1, DSCC1, CPA1, HJURP, AP1S1, CKAP2, USP5, ATG2B, TPK1, CRP, CCDC15, INSL4, KCNC3, NEIL3, PROSER1, POLI, CCDC47, GAPDHS, PTPRB, NDC80, DMXL1, HSP90B1, CCN1, P2RY11, ABCG2, CDA, PURG, TNNI2, CDK8, CBY2, CD68, ELAVL1, CX3CL1, RNF10, TRIP13, EPHA3, BET1L, ARHGDIB, FLT3, CCNB2, CYP2J2, CHRNA4, MARCHF7, CELSR1, SYNC, PRKCG, THBS1, TMEM9B, DIRAS2, CCDC68, DYNLL1, PTGS2, MFSD1, FYCO1, P2RY1, LMNA, CACNA2D2, SPARCL1, ITGB7, TESC, ABCC11, PSTPIP2, ASPSCR1, MYRF, WNT2, TJP1, GLB1L, MRPL33, C22orf31, FGF22, KNG1, PRPSAP1, MEGF11, SLC13A1, PPP3CA, PEX1, TIE1, MAPK14, JUNB, ARAP3, ANGPTL7, ATP1A2, MVK, SLC16A2, MBOAT7, BTD, PEX14, TINAGL1, POLR2G, BIRC2, KCTD5, APOB, OPTN, ZBTB44, DNAJB9, ENTPD1, ZMYM6, SCN9A, APOH, FADD, PPP1CC, HYDIN, TLE4, ZNF548, BTNL2, KCNQ2, CASZ1, KDR, SRPK1, IGF2R, CALHM4, PRLR, STARD8, EPO, CRISP3, CD58, CYP2F1, CLCA4, LEPROTL1, CYP1A2, KCNE4, CPB1, RXFP1, IL17RB, DNAJC22, CHGB, FAM107A, HSPA6, RPP30, HMGCS2, PKP4, HTR5A, SLC1A6, PCLAF, DNMT1, GYS1, SELE, ANXA13, MED20, TRIB2, HCFC1, UTP6, IFT38, P2RX6, NFKB2, EZH2, TGM1, SRF, DPP4, TRAF2, FPGT, ATOH1, NUP62CL, MOSPD3, SNAP23, WNT4, KALRN, MGMT, ABCB11, CBLIF, TROAP, NIPSNAP2, PSD, SURF2, MAP3K5, CYP3A5, ABCB6, LGI1, SLC2A4, THRB, GRIA2, ALPI, TTLL3, CTNNB1, MYH8, C3orf18, USE1, RRAGB, SALL4, GDAP1L1, ZP2, ZMYM4, VCAM1, BYSL, MIF, ASNSD1, CASP5, HOXB7, IQGAP2, LPL, ATP1B2, PNLIP, DCC, THEM6, TGFA, NTRK3, RAD21, KLHL18, ATP6V1B1, STAT1, MLPH, PSMA5, ZNF225, LHX6, DAB1, ATG13, PAX5, BAIAP2, CSGALNACT1, DUSP3, SCRG1, NCAN, RMI1, MLNR, PICALM, ZNF331, FGR, LYPLA2, NEDD8, TAP1, STOML1, EPB41L4A, CAD, CATSPERB, CGA, SEMA4G, HBEGF, MAPKAP1, SPTBN5, UBC, HMHB1, MGAM, KCNE5, ADA, TLE5, WNT1, DTL, CALR, EIF2AK3, TUSC2, MYC, CA10, SLC17A2, SPIB, SHCBP1, MASP2, CACNA2D3, FLI1, CDK17, BMP3, RORC, JAK1, TMEM143, CDK4, FBXO39, ALG9, ATP6AP1, ITIH4, HPRT1, LXN, CYP4A11, NAA40, TMSB15A, FAM131B, HEY2, FAT2, MMD, APC, GAN, THRSP, MTRF1, SLC25A4, PDE1C, MRPL13, SERGEF, SLC16A3, AGPAT5, PADI4, OTULINL, ALOX15, RUNDC3A, COL1A1, CUL4A, STAT4, MMP2, STAG3, CYP3A7, FANCG, C4orf33, BAG1, PABPC4, BLM, PADI3, CKS2, PPARG, ORC6, TRIM21, C4BPB, POU6F2, SLCO2B1, HGD, FSCN1, SHH, FNDC8, ASRGL1, PLA2G2A, CRLF3, CACNG3, COG2, PELI1, PSMD7, EGFR, PSD4, INPP5A, CEACAM5, JAK3, WIF1, EDN1, BHMT2, ZBTB20, FURIN, PTCH1, SUCLG1, PSMC4, MYB, ZNF140, PPIC, BRS3, CEP55, PPIF, CCNL2, LPCAT1, DAD1, LRIF1, TNFAIP1, PLS1, UBE2B, ESX1, IL13, OSBPL11, CDH1, BPHL, FOXJ2, LOXL1, FER, COX7A1, CYP3A4, KLHL32, ITIH3, SCP2, GRPR, TEX13B, CDK5R1, P4HB, TRPC1, CSNK2A2, VIL1, IL1R1, MRPL46, POU1F1, ZNF101, STAT6, CHAD, GPR65, SACK1E, MELK, FGB, ANGPT2, PAICS, CYP2C9, LRP1, AFP, CHMP2B, PKIA, BAG4, PTK2, NCK1, JAK2, RB1, SIX1, DNAJB1, NOL4, LOXL2, DDX39B, CDX4, H1-3, MAB21L1, ARFGEF1, PLAAT4, NAT2, HIGD1B, DNAJC7, STMN2, TRA2B, MX1, MANF, HOXB8, TBCCD1, FSCN3, ANXA5, ELL3, UBE2K, GNA13, CCR3, PLXNC1, CIRBP, SRR, EGF, CHRNG, BEX1, MOB4, G6PC1, ADI1, EYA3, RRP15, MMP21, DLGAP5, TP53, PZP, CEND1, MYO5A, POLB, RAB11A, ABCA1, ITIH2, NGB, LMBRD1, RRH, ZNF146, PLEKHH3, ABCD3, SLC12A2, ZEB1, KIF4A, GRM3, B2M, F13A1, ASPA, REV1, SERPINB2, SCCPDH, SHC3, PPP6C, KYNU, SLC16A8, CYP46A1, SLC30A5, SPDEF, BTN1A1, KIF20A, PES1, CDH19, C11orf58, FKBP5, MECOM, UBN1, UCP1, ELAVL4, HOXA5, KRT24, EXOSC10, ABHD10, CYP2A13, PGLYRP1, ICAM1, DRC9, TMEM176A, KCNK5, USP28, ADM, CCL20, GFPT1, ZNF350, TNFRSF11B, SPTBN4, NEUROD1, CHST1, CTPS1, S100A12, ELK1, ABCC5, ITM2B, ATG9A, PIK3C3, EIF2AK2, GUF1, SERPINB5, GABRA4, C6orf47, RBM5, DEFB125, CYP1A1, NQO2, GOLGA5, APOBEC3G, SUGT1, PMP2, PSMB10, RAD51, BACH2, RSAD1, RAC2, LTA, GNG13, THUMPD1, AMD1, ZFAND3, SFPQ, SLC30A6, SKAP1, ST3GAL4, MEPE, RAB30, HUNK, KCNJ3, NR2C2, PSAP, TCF7L1, PHF21A, IL6, MPP2, CSPP1, KIF3A, FOXB1, MLANA, AICDA, BRCA2, CALY, SNRPD3, CD86, PPP2R5B, IL36A, IRF6, EMC6, VWF, AMBP, CENPA, CYP2D6, CD81, DSG3, DEFB4A, PRRX2, PFDN1, HIF1A, ABCA2, TMC7, PDIA5, ADCY8, NKG7, EXOC2, CALB1, DYSF, MSANTD3, ZIM3, BIRC5, DCT, CUEDC2, HSD17B2, CD55, MMP7, MAPKAPK3, DHX15, MOSPD1, DDX41, MMP1, ZNF358, RPP38, HTRA4, CXCL8, SEPTIN9, CDCP1, TYR, TP73, LRRC17, KCNC1, FKBP11, CRH, SRSF11, MDM4, TFF1, MMP9, NOD1, SOX15, CARD14, LPAR6, FAABTP, RUFY1, PNMA3, TMSB10, VRK3, CHEK1, PUS3, PDIA2, GAS1, CD3E, FOXA1, ADRB1, TRMT1, HS3ST1, NR1I3, PGM1, TRAPPC12, ITGB1BP2, TFE3, S100A5, LRRC7, RNASE6, MAP3K7CL, TFG, NPC2, ACAT1, FXYD7, TRAF1, BARD1, GCNT4, KDM4A, COMMD3, GFAP, LHX5, RPL3L, RUNX1T1, VASH1, TRPC4, KCNA6, F12, SEPTIN2, ELSPBP1, INPPL1, NRGN, ASB4, GPR22, TFAP2C, EMC3, ANKRD2, ADAT1, DAP, IRS1, GTF3C5, WNT2B, PSME3IP1, ABCD2, SLC12A3, ADORA2B, DHDH, TMBIM4, SNRNP25, ORC2, PIGB, CD80, ADPRH, TYMP, ERN1, NKAIN1, CD180, UGCG, GLP1R, HABP2, ABCC4, HTRA1, AP4B1, FGF9, STAP1, DDRGK1, JUN, LIN28A, FASTKD5, IL1B, OASL, ADIPOR2, GGA1, SRSF3, WASHC5, FABP1, SOD1, GTF2A1, TPD52, ARF5, ERCC3, STAT5A, PCNA, GULP1, MX2, ERCC5, SEC24D, PDSS2, FBXO22, MMP13, EREG, MNMIP1
Column: 12864_2017_4141_MOESM3_ESM.txt--Supplementary_Table_6_Comparison_of_MAQC_qPCR_and_EXB-based_quantification_methods; 12864_2017_4141_MOESM4_ESM.txt--Supplementary_Table_S7_Comparison_of_MAQC_qPCR_fold-change_and_EXB-based_fold-change_quantification_methods
Caption: coefficient of ~0.90 when comparing qPCR fold-changes versus EXB-based expression at 10 ng (Fig. **3**)  Comparison of MAQC qPCR and EXB-based quantification methods. (TXT 90 kb)

Paper: PMC5609065
